Paper: PMC11492314 (part 1 of 2)
Source: Rummagene, which extracts columns of genes from supplementary tables. Genes are given as human symbols even where the study used another organism, and not in the table's order.

Column: CAC2-44-1018-s001.xlsx-tableS9_shVSCtrl_RNA-seq-Table_S9_RNA-seq_differential_gene_expression_Related_to_Figure_3
Genes (1432): RNF31, ECM2, SPACA6, CCNB1IP1, CEBPA, TNFRSF10D, SIAH2, SWI5, POFUT4, CTH, S100A16, UNC5B, SH2D5, SMDT1, AGO3, KLF4, DCBLD2, DLK2, FSAF1, ZNF284, CGN, COA3, MUC2, CTSF, CRYGS, ELOVL6, PPDPF, SUMO2, CILK1, FASTKD1, SCUBE3, RAB5IF, PAGR1, RORB, DES, EXO1, CCDC18, FOLR1, H2BC12, CSPG4, HK1, GINS1, MKI67, GNAI1, C2CD2, CASP3, UPK3B, PALM3, RBBP6, PEX11G, PCF11, PDCD11, RMI1, PNISR, ALDH1L2, ARRDC3, SHPRH, JSRP1, LHX5, TENM3, SV2B, FBXO6, SHISAL1, NDRG1, MSRB3, IRS1, HNRNPA0, DIRAS1, PYURF, RFNG, ULBP1, MYO10, PI4K2B, SLC13A3, KCNAB3, NXT1, NGRN, ESF1, BHLHE40, MBLAC1, LIMD2, CEP152, LTC4S, DNHD1, HMGA1, C3, ZNF233, SPINK13, RCOR2, NPHP3, ATRAID, NEXN, PAQR6, SNAPC1, COMMD6, SMTN, FAM167A, TUBA1A, WIPF3, GPD1, KIAA1217, SLCO1B3, MATR3, SLC25A27, ENTPD1, CD7, PHTF2, CD14, GOLIM4, CBARP, COPS7A, MECOM, NPIPB4, KLF12, EPHB2, TRIM15, CDH18, LMBRD2, MB, CASP1, HERC5, EVA1A, LMO3, GNPTAB, ARHGEF10, ASF1B, CTNNBIP1, ZNF688, SPINK6, SLC6A14, FLVCR2, SEC61B, SLC25A43, MED10, ARHGAP29, DSC3, FXYD3, H4C14, ITGB1BP2, COL7A1, ABCC5, CACNA1D, RASD2, HDAC5, GPAT2, PFN2, C1orf54, NABP1, GCHFR, OAS2, SLC38A6, UBASH3B, ZFAND1, RCN2, DENND4C, CENPA, TG, PCDHB15, TMEM217, MAP3K9, CDK5RAP3, THAP11, LRRC37A2, AKAP12, OR7G2, SMPD3, KCNJ14, MARVELD3, ISG15, ATF3, CDKN2D, TIAM1, CLDN15, LRRC8A, PMEL, IKBKG, FNBP1, TGFB2, CLTCL1, ZNF292, HIVEP3, NID1, TTC14, BAZ1A, PIF1, FGF18, H2BC11, TMEM151A, GNG5, NHLH1, CPS1, CALHM3, ERFE, FAM220A, PTPRE, BDKRB2, DNALI1, THSD4, NAA15, FRAT1, FAM86B1, CYRIA, CLDN12, MAP2, ATP5PF, CPNE7, CDK17, C4orf33, ESYT3, ARHGEF17, SEMA3D, PIP4P2, TLE4, RNF43, ANKS1B, GARS1, BICD1, CPM, TMEM63C, HMGA2, RNF224, SOCS2, FST, S100A14, VAMP3, LENG8, PALD1, NCLN, NUCB2, ELFN2, PLAAT4, TTLL11, RPRM, LAG3, KIF20B, BARX1, METTL27, HIBADH, LDAF1, MAL2, PEX11B, OCEL1, AGER, HHAT, SCN9A, HMGB2, HYPK, DDTL, PDE2A, NPIPB5, WDR72, TTC5, NME2, ANKRD17, PCDHB2, ETHE1, CFP, CTR9, TSC22D1, ZNF585A, CDK2AP2, TCERG1, PDLIM3, CLIP1, TCAIM, PABPC1L, COL11A2, TMTC3, C2orf92, AOC3, RBM26, DENND2C, PNN, P2RX5, AKR1C1, PPIG, OIP5, RNF182, RBM3, KMT2A, CMTM6, ARHGEF28, ZHX2, RAVER1, SLC39A5, TICAM2, NFATC1, GBP1, GABARAPL2, HSPA1A, INSL4, SPIDR, TNFRSF10A, WARS1, SLC6A9, LRP2BP, GXYLT1, CRYBG2, TSHZ2, NCAM1, SCOC, HOXD9, MPZ, CACNB2, CHRNA4, MEMO1, PNPLA1, GNB3, SLC43A3, GLA, NCF2, IFNE, RGL1, COMMD3, COL12A1, F2R, H2BC10, MYLK, YBX2, LCAT, CRY1, EEA1, RNF7, CRB3, CTF1, LRRC37A, SLC44A2, HSPA1B, XBP1, AMH, ANKRD18B, NOS1AP, TTLL3, FGF21, C4BPA, TAFA2, THAP10, ENO2, PCDH7, CYB5A, RNF11, AK6, GABRE, UNK, VPS13A, PLCD4, GOLPH3, MLPH, H4C9, HSPB6, RRBP1, ATF4, STRADA, NFIL3, COXFA4L2, ZNF821, TC2N, LYSET, LRP2, HVCN1, SNCA, AP3S1, MROH8, ARL15, NPIPB12, VGLL3, BMF, DHX58, CARHSP1, PLAC8L1, MAST4, PRPF38B, FAM43A, LIFR, CCNG2, FBXO33, CA12, BDH2, WNT6, DDT, ZNF431, PCNA, PCDHB8, LYPD6, NUPR1, DGKI, PRR11, NPHS1, PCDHB11, TIMM9, PCGF5, TOP2A, ESPN, UFL1, RPL30, PAG1, LUZP1, ASPH, ITPKA, SLC9A6, KIF5B, ZNF638, PLXNA1, ZNF432, DAP, ANKRD18A, SPTAN1, CFAP251, ROR1, SEMA6B, CRYL1, PSG4, CHIC2, RHOU, TPD52L1, LAMA4, IL7R, TREH, CSRP2, SLC25A16, PCK2, APBB1, ZNF92, UBR3, NBDY, MAOB, CCDC71, TMEM131L, AKR7L, BBLN, SPATC1L, COPRS, FOXC2, PNPT1, ANK2, SHLD1, CLN3, POU2F2, RASGEF1B, CPA2, FAT4, WNT9A, LCN2, SON, AOC2, DMTN, CBX6, P2RX6, LRRC61, F10, ZC3H13, SYCP2, BTG1, SUMO1, SHANK2, B4GALNT4, RBM38, DHRS3, ADAM19, LYG1, CPEB1, DYNC1LI2, KLRG1, KCNK6, ATP2C2, NAIP, C1orf122, ARRB1, SP110, ANAPC10, ZNF529, RAB28, GGTLC1, RPL36A, PLCD1, FAM124A, SNX7, TRIM72, LIF, CD160, ELOVL3, AKR1C2, AQP1, CCDC180, EDC4, RAPGEF1, TBC1D3L, CCND2, CFAP210, VMAC, IDH2, ADGRB1, UBAP1L, PCNT, CIP2A, DSEL, COL4A1, DIAPH3, CPA4, VLDLR, SPOCK1, HSPA1L, PHGDH, ZNF107, GTPBP2, ELK1, MUC12, MBOAT1, PSMD10, FBLN7, LASP1NB, KLHDC9, ZNF660, GSTA4, SLC15A2, GATA5, IGSF6, CCNL2, DGKE, SLC22A3, DDHD1, RORC, CNGB1, SLC38A5, SIX2, RSPO3, PXK, SERINC4, LAMC2, CDC42EP1, PALMD, SLC17A9, KCTD19, MTDH, INHBA, FAABTP, H2AC25, CLDN7, HINT3, ATP11C, ANKRD36B, ITGB7, VEGFB, NUP35, IRAK2, IFIT1, SHD, ZNF627, DNER, CHD9, WNK4, SCUBE1, AUH, TRAPPC6A, TAF9, CXCL1, TCEA3, SCN4A, TOMM34, KCNRG, CCDC28A, CATSPER2, B4GALNT1, GOLGA8A, CCAR1, HIGD2A, SPATA13, TRAF4, WDR25, MPP3, RHEBL1, ZNF467, DSC2, CD70, CAMK2N2, ST3GAL6, C9orf40, DNAAF8, BRI3, ZNF23, PPP1R12A, CDC26, ADM, SEC62, NAPA, CD24, CACNA2D1, WFS1, TMEM141, MID1, ZNF468, ANKRD33B, MDFI, FBXO8, CFAP20DC, UCK1, NRTN, MOCOS, DGCR6L, CNKSR3, RASSF9, VPS13C, GOT1, MYCBP2, ALG6, GPX1, ACOT4, CCL5, SYP, ABCC10, RAB40AL, ZNF814, FNIP2, COMMD10, TUT7, HSPB7, YPEL5, ENTPD8, NPY4R, SNX3, PPP2R2B, RAB9A, EVPL, MEF2C, COL13A1, FGFR1, GARIN5A, HMMR, CA5A, PALM, PPCS, CRISPLD2, CKS1B, TRIM17, JMJD1C, SEMA5A, CMTM7, KRTCAP2, TMIE, BTF3L4, NPR3, CEND1, CRTC3, TMEM126B, RSRP1, CKS2, VEGFC, KIF3A, MGA, SLC9A5, DNAH5, CSF1, EVI2A, GOLGA4, ZNF541, FSD1L, GABBR1, DCUN1D5, GLCE, LZTS3, RORA, RSKR, FAAH2, GCNA, LMO4, ASH1L, TNFRSF25, KCNJ10, SIVA1, ANKRD12, KYNU, BRCA2, HEY1, NKD2, SHE, STIM2, KIF14, ANKLE1, PYCR1, SPX, GIGYF2, PPARGC1B, SYT11, ENOPH1, HSPG2, FOXA1, H2AZ1, F3, HABP4, IFFO2, OR2B6, TMEM106A, RASEF, SRRM3, PDF, SDC2, GABARAPL1, CHD7, GPR173, GUK1, SLC19A1, ACSF2, DIO2, GNRH1, NOXA1, JAG1, MMP28, UCN2, UGGT2, LPAR4, PIK3IP1, SNAI2, HPD, HEBP2, SPG7, BTBD6, CLMB, POFUT2, FBN2, NUDT18, GOLGA8B, RPL39L, THSD1, CLPB, CEP295, COMMD7, IL11, RASSF6, YARS1, CCDC191, GRB10, AHNAK, TFRC, H2AZ2, CLMP, FAM234B, MEX3D, PLCD3, POP1, APC, LRRC37A3, GARIN1B, NLRP1, CALD1, H2AC11, SPINK5, PRICKLE1, SMC1A, CPAP, PCDH12, ACTN4, ATP6V0A1, MYH15, GRHL3, STOX2, ARSJ, ST6GALNAC2, FBXO27, CRLF2, CREB3L3, CTDSP2, ASIC3, BNIPL, CCDC122, RNF146, SPEN, SLC20A1, TMEM216, PSPH, KRT86, KITLG, DUSP23, ATP7A, CIBAR1, LZTFL1, TOX2, LAT, YJEFN3, GPR157, FHL1, TOPORS, GOLGA7, ARMCX5, EFCAB13, ENTPD2, MISP3, ARHGAP25, DNAJC25, ATRX, PCGF6, ATP2B1, CRIP2, CFAP276, FAM186A, MTFP1, MLXIPL, EIF4EBP1, ABCG1, AGAP9, MRPL36, SESN2, SLX4, TRNP1, MARCHF1, FAM184B, RNFT2, AKAP9, VAMP4, MAGI3, GCH1, PSD, SLC43A1, PSORS1C2, CA9, PFKFB4, RPLP0, ATP2B4, ITPR1, NLGN2, PIEZO2, CENPE, CYP46A1, CPLANE1, MAIP1, PECR, PDP2, NPIPA8, TIGD3, TSPAN14, ASAH2B, LUC7L3, MPZL3, SLC22A23, PTHLH, MYO9A, SAC3D1, TJP3, TESC, GABARAP, SRRM2, USH1C, PINLYP, ENOX1, TOMM5, MAGEA11, SLC38A7, BCAR3, XRCC2, GCNT3, FKBP11, OASL, CEP350, VWA7, RPP21, CBFA2T3, MMP24OS, PAM16, B3GALT5, EIF4A1, HSP90AA1, PRRC2C, MYH10, DST, IFT52, LILRB3, PAPSS1, EOLA2, NAT10, NPIPB15, ABCC6, PI3, BMI1, SLC22A1, KCNJ2, SOX18, PKDCC, PRTN3, GRIN3B, SCN3B, LRP3, NPIPB13, UGCG, TSEN15, EDEM3, RDH5, ZNF224, LRRC69, MOSPD3, EPPK1, PITX1, SH3BGRL, UACA, ALPL, FGFBP1, DAND5, DDIT4, TENT5B, ALPI, ADM2, NBPF26, CSDC2, IL6R, COL18A1, DLX3, HLA-DOB, MICAL1, ICAM5, HERC3, VAX2, CHAC1, DUSP11, SDHAF3, ATP6V1G1, BTN2A2, POPDC3, DCAF4L1, SLC10A1, PRSS16, MFSD2B, MAP1LC3A, TSC22D3, NPIPA5, IFIT3, HSPA8, PROCR, CCDC62, BCL3, CHMP4A, ISG20, ZNF410, COL4A2, FLYWCH2, PILRB, CSPP1, MED12L, NIN, HTRA1, F2RL2, CHCHD1, ITPR2, BRK1, NBPF1, DCAF12, CAPN12, IGF2BP2, BARX2, DCK, GPT2, CLEC2B, CITED2, PCDHB16, MUC19, SLIT2, PP2D1, CYP27B1, OST4, GLTPD2, CABYR, CDH5, NECTIN3, FRMD5, SLC12A1, RBM25, ZNF506, RGL4, ARHGAP31, C1QTNF1, KLHL24, SMYD2, H3C12, MRPL50, TMPRSS4, LRRN4CL, ATP8B1, ANTXR2, OGFOD2, FBXW10, FAM227A, RSPH4A, ATP8A2, CAT, JUNB, HCRTR1, H4C16, PRP4K, HEBP1, SEMA7A, SELENOH, ZNF843, RASL10B, TMEM52, SLC52A3, LRRC39, ERRFI1, ZMAT1, CCDC81, COL8A1, KIF21B, SLC39A6, PPM1M, FAM133B, SIX5, CCDC200, QRICH2, CHMP4C, GSDMB, SYT1, EHD2, COPS8, IQCJ-SCHIP1, FAT1, IGFBP1, ACADS, FRMD3, ADGRG3, MAP7D3, SERPINE2, CBS, PNPLA3, RIF1, ZNF546, RMI2, ADM5, SLC5A3, NPIPB11, FOXF2, WASF1, SCIN, ACER2, ZNF547, WDR27, CLN8, ZNF556, ATP5F1E, GNG11, NECAB2, TMC5, MPP7, ADAMTS6, NT5DC3, AMY2B, ANKRD36, ERO1A, GPX4, NOTCH1, DRP2, BMP6, ZBTB43, CREG1, ZBTB20, TACC1, SREK1, UCP3, CCNL1, SYNE3, LIMA1, LYPLA1, ZDHHC11, PDE1A, MLANA, NIPAL1, HNF4G, KCNB1, NRL, REM2, MAGEA3, AIRE, UTRN, SDSL, DHFR2, ISL2, LOC124900467, POLR2K, SPRY1, EFHD1, EP300, EIF3A, UBALD2, AXL, MYPN, CRYBB3, ACP1, HOXB6, FILIP1L, NKTR, MCIDAS, USP11, FBN1, RNPC3, GNAZ, PSAT1, CEP126, LPAR6, GRK7, KIAA1614, SEPHS2, SYNM, DNAJC17, ARMCX6, CHMP6, IRF2BPL, C4orf50, ZFP82, MESP1, PDK4, LDLRAD2, ACOT2, GADD45B, SPRED2, TUSC3, LMO7, IRF5, TRAF5, PDPR, FIGN, ALOX5AP, NUTM2G, PXDN, LRRC75A, INHBE, EFNB2, APOBEC2, DZIP3, SCD5, MEX3C, ANKRD52, HEG1, ZNF319, RAB7B, SGPP2, PRTG, MOB3B, PTPRU, ACSS2, BCL6B, ZNF488, CENPF, GAN, TRIB3, MAGEA6, IGSF10, CDKN2A, TRIM56, CLCN2, PRSS22, CEBPB, ISCA1, LRRN3, TPGS2, ZAN, RNF41, PTPRF, CACNA1E, ALOX12, AGAP6, TAS2R4, PUS10, MARCHF2, KDM4A, KDM4D, IL2RG, SEPTIN1, PPP1R3C, SLC4A7, HES6, TMEM190, CEBPG, SMARCC1, PRR15, CMTR2, TRPV4, ADAMTS15, NAV2, BAIAP2L2, ASAP1, TGFBR3, BRI3BP, ETV5, ANLN, PHACTR1, RAB33B, MUC5AC, PKN2, TEX30, MYADM, USP18, ADGRL1, KNL1, PLK2, DDX39B, KCTD15, ZNF708, GPRC5D, L3MBTL1, RNF4, PLSCR1, CD274, PGLS, EIF1B, CALHM5, LRRC26, ARF6, VAMP7, CPT1A, H4C3, NRXN3, STC2, PCSK9, LAMB1, IRF2BP2, HSPH1, H2AC6, KLHDC7B, PTP4A3, LARP6, CLDND2, TUBGCP6, GEN1, GTF2IRD2B, UMAD1, RFK, SEC23B, MTCL2, SLC16A4, IL3RA, RAB32, FZD6, ZNF706, PLSCR4, MAPK13, SLC12A2, LTBP2, BCAP29, LRIG3, GPR135, SYT2, SLC5A5, H1-0, CCDC152, BIRC6, LRP6, EREG, LRATD2, COMMD8, C11orf16, BBC3, HPS3, SPOCD1, IGFN1, GAS2L3, GNG7, MYO7B, SLC16A7, PPIA, CDK2AP1, PRR4, ZNF860, PNPLA6, MT1F, MPLKIP, AP1S3, SLC35B4, RNPEPL1, IDH1, MLEC, SLCO1C1, SEPSECS, EDAR, SUCO, ENDOV, OVGP1, DRC2, G0S2, LGSN, SHC4, OXTR, ZNF709, RARB, MGST1, INHBB, SLC35F3, GRIK2, PIGBOS1, CCDC80, PPP1R9A, GABPA, COX7A2L, ANKDD1A, ACTR1B, CYP17A1, COL6A2, QNG1, PRMT3, NTAQ1, SLC26A2, CPAMD8, OLFML2B, CHRNB1, P2RX7, PAQR7, ALOX5, AOX1, ZFP64, SRRM1, SHMT2, PMM1, PAPPA, RUNDC3B, EPM2AIP1, ADRA2C, SLC71A1, MASP1, MFSD2A, EDN2, MTX2, GJB2, HOXC8, TOM1, PCDHB13, MLXIP, NCK2, JDP2, RAB17, ZFAND3, SMIM5, ANKRD36C, KTN1, STARD9, BTBD3, CCN1, ZNF462, CACNG8, CYP2D6, TRIAP1, SRP9, ASPM, LRP8, DERA, CXADR, BOD1L1, LRCH4, ABCA5, RTN4R, UPF2, DUSP9, NME9, SELENOP, OLR1, PDE6D, AIF1L, HKDC1, OSBPL3, FLNB, H2BC17, PEAK3, ANGPTL2, LSM4, GPAT3, GPR3, SMARCA4, AARSD1, SVEP1, CCNG1, CEACAM19, C2orf76, HBEGF, TNFSF14, ASNS, CCDC150, NRARP, PZP, THOC2, ACOT1, ERN2, GIPR, UTP20, ABLIM2, MRPS24, MDN1, AARS1, SPNS2, CDK5RAP1, GLIS2, PCDHB14, TM9SF1, HSPA12B, IFIT2, GINS2, HYCC2, HNMT, C2orf42, THBS1, AARS2, HAPLN2, TNFSF9, DIPK1A, SPATA21, YRDC, CCDC9B, LETM1, GPRC5A, ANO7, GPR87, MAFA, PALS1, EGFL8, NCR3LG1, COL9A3, CCL26, STX11, FLVCR1, CHD1, MTHFD2, PDIK1L, NHLRC3, IFI44, MPDZ, ISOC1, MYO5A, ZNF549, NFKBID, DLX4, SLC22A31, SGO2, PCNX4, ZNF575, MID1IP1, MIA3, PDS5B, HRH1, GARIN1A, ARID4B

Column: CAC2-44-1018-s001.xlsx-tableS9_shVSCtrl_RNA-seq-Unnamed_5
Genes (1434): HYCC2, CDK2AP1, SDC2, GGTLC1, CHD9, NHLRC3, SCIN, DSC3, ANKRD18B, CLMB, CTR9, ENTPD8, PRR4, MDFI, CPA4, SMYD2, GOLGA7, SPATA21, PSMD10, SH2D5, HHAT, IL3RA, AQP1, CAT, MLEC, NPIPB15, AP1S3, ABCC5, TRAF4, SLC39A5, NPHP3, CPAMD8, COMMD6, SLC22A31, KCNK6, IFT52, PMEL, UTRN, IGSF6, CRB3, FLYWCH2, HERC3, SMDT1, SLC19A1, CCDC71, GARIN5A, ARSJ, KTN1, PDPR, CHMP4C, GOLGA4, ARHGEF17, ARID4B, MYO5A, SLC26A2, SLIT2, LMO7, ZNF843, CEP152, TTLL3, INHBE, LRRC69, REM2, IRF2BP2, TRIAP1, LIMD2, SMC1A, MYCBP2, LAG3, PDIK1L, PNN, COL6A2, PDCD11, ZNF860, DAP, UMAD1, MED12L, HSPB6, TRAPPC6A, LRRC8A, NGRN, KLF12, HSPA1L, GNAZ, CRYBG2, AMH, HNMT, TREH, SLC10A1, GOT1, CENPE, FOXF2, RAB9A, INHBB, PLXNA1, SLC38A5, SEPSECS, VLDLR, ASPH, CCNL1, MOSPD3, OVGP1, AIRE, FOXA1, HSPA12B, C1orf54, CFAP20DC, CREB3L3, VPS13A, CCDC81, AIF1L, FLVCR1, SHANK2, RBM3, UGCG, TICAM2, CD7, IL7R, PPDPF, NAPA, MAP3K9, HMGA1, CLCN2, CITED2, OCEL1, PFN2, FBN1, WDR72, FGFBP1, DDT, MPZ, LYPLA1, ZNF467, RNPC3, FGF21, TMC5, CMTM7, SHE, RPRM, PALM3, ACSS2, NAA15, CLDN12, CAMK2N2, ANKRD12, CYRIA, IGF2BP2, DUSP11, CMTR2, PRSS22, PDLIM3, TMEM52, TMEM141, KLHL23, MDN1, CRIP2, P2RX5, NRTN, SEC23B, TOP2A, BTN2A2, FNIP2, PI3, AKAP12, RAB7B, DIPK1A, ZMAT1, SMIM5, SELENOP, FAT4, TCAIM, PPP1R9A, LRRC26, DHFR2, BCAR3, RFNG, FKBP11, YARS1, ZNF233, TMEM217, CKS2, EIF3A, DST, LRRC61, RPL39L, MYPN, SLC43A3, KLHL24, STRADA, PABPC1L, B3GALT5, RSPO3, TSPAN14, BIRC6, NDRG1, SPTAN1, MARVELD3, FLNB, RNF182, CEP126, C3, PLCD4, C4orf33, SUMO2, MLXIPL, KDM4D, ACOT2, AOC3, LAMA4, DGCR6L, PALS1, FSD1L, ANKRD36, AGAP9, CNGB1, HEG1, CCL26, UPK3B, SPIDR, HPD, TOX2, ELOVL3, CYP27B1, PMM1, ZNF462, VAMP4, DHX58, ANKRD17, NAIP, EEA1, PUS10, BARX1, ATF4, SIAH2, PCDHB15, RMI1, NBPF26, NPIPB4, ADGRL1, CBARP, BRK1, MIA3, FBXO8, ZNF410, COL8A1, CASP1, ATP2B4, SH3BGRL, HEBP2, GNG5, METTL27, ARHGEF28, RNF43, LDLRAD2, TNFSF14, BMP6, CLN3, CRYL1, TOPORS, MEX3C, TRIM15, ANO7, WNT6, SHPRH, CLEC2B, SUCO, CFAP276, BOD1L1, ZAN, RBM38, SHD, EDC4, DNAJC17, PIEZO2, EPM2AIP1, YBX2, STIM2, SPOCD1, TMEM126B, TMPRSS4, BICD1, CDKN2D, ZNF556, IQCJ-SCHIP1, GCNA, SLC22A1, GRHL3, SLC25A43, RIF1, RSKR, SYNE3, SHLD1, ZFAND3, CYB5A, PRSS16, CCDC39, KIF20B, FHL1, XRCC2, LZTFL1, PAPSS1, SPX, LRCH4, SRRM3, VEGFC, LSM4, FAT1, FRAT1, EHD2, GNG11, ATP2C2, PNPT1, UPF2, ZC3H13, PPM1M, KIF3A, WIPF3, PCDHB11, UCP3, MYO7B, NKD2, RMI2, FRMD5, PDF, SNX7, AGAP6, TMEM216, SPEN, ENTPD1, PPCS, ZNF688, ACER2, PCGF6, MBLAC1, PDK4, AKR1C2, SLC43A1, PDP2, FBXW10, AARS1, RNF7, RDH5, VWA7, BTG1, ATP6V0A1, TAFA2, ZBTB20, HRH1, MAGEA6, RASSF6, BMF, SWI5, ARRB1, LAT, IFIT1, HAPLN2, CYP46A1, PXDN, FXYD3, NUDT18, CBS, MYO9A, NCF2, COL11A2, ACTR1B, GTF2IRD2B, IFIT3, UCK1, EPHB2, CKS1B, GOLIM4, LRRC37A2, OST4, DCBLD2, ZNF575, MEMO1, GPX1, NOXA1, GABARAP, FZD6, CCL5, IDH1, BCL6B, PHTF2, DES, ANTXR2, LRP6, RAB5IF, NXT1, CCNG2, MID1, C4BPA, IFI44, MOCOS, CBX6, SCN4A, TNFRSF10D, FST, LYSET, BRI3BP, PCDHB16, ANKRD52, GPR157, SLC22A3, GPR173, ARHGEF10, SPRED2, OIP5, ARHGAP29, ASPM, TPD52L1, EREG, CTF1, PSORS1C2, GARIN1A, TIGD3, RASSF9, ACOT4, GADD45B, AARS2, GPAT2, H1-0, COMMD3, DENND2C, MISP3, AHNAK, RORA, COPS7A, AOC2, NCR3LG1, OR7G2, TENT5B, CHRNA4, ADGRB1, CDK17, TTC5, ALPI, CSDC2, RNF146, AGER, NUTM2G, CSPG4, PAM16, ATP11C, CABYR, SVEP1, LRP8, H2AC11, PCNA, PDE6D, CEACAM19, CRLF2, LAMB1, ZDHHC11, CHIC2, STOX2, TC2N, USH1C, SESN2, EP300, EFHD1, WNK4, CHMP6, C9orf40, CGN, ZNF506, PLCD1, DSC2, ADM, GARIN1B, UBAP1L, PP2D1, IRF5, TACC1, PILRB, PIP4P2, MPDZ, NTAQ1, SPACA6, CCNL2, PNPLA1, AKR1C1, ZFAND1, H3C12, ATP6V1G1, GNG7, ABLIM2, AKAP9, HSPH1, GPRC5A, ERO1A, RRM2, GATA5, THBS1, KLF4, EDAR, SREK1, SHC4, ZHX2, SPATC1L, POLR2J3, HSPA8, BCAP29, RSRP1, GPR3, PTP4A3, BBLN, HSPA1A, MTFP1, ST3GAL6, SLC9A6, BRI3, PI4K2B, SLC25A27, CBFA2T3, DNAH5, NCK2, KRT86, CRISPLD2, RUNDC3B, DNAAF8, SNAI2, SUMO1, PTPRU, SYT11, ZNF708, UGGT2, B4GALNT4, TOMM34, CHD7, SLC16A4, MYH15, GPAT3, H2AZ1, GAN, ZNF224, MAGI3, PRTG, MGA, OLFML2B, GABPA, ITPR2, PPP1R12A, NRXN3, ANKDD1A, DMTN, KDM4A, HDAC5, H2BC17, ALDH1L2, MRPL36, PECR, OSBPL3, FAM220A, ETV5, F3, RNF41, MED10, GBP1, ZNF529, BMI1, ANGPTL2, SCUBE1, ITPR1, TUSC3, ZNF107, PRP4K, PXK, NPIPB13, ANKRD18A, BTBD6, TMEM106A, RGL1, UBR3, COPRS, CALHM3, CXADR, LILRB3, AK6, SLC38A6, SEPHS2, CFAP251, ATF3, GABARAPL2, SMARCA4, POLR2K, ASH1L, BNIPL, CCDC150, PRTN3, CDC42EP1, STC2, ENO2, MTCL2, POP1, PRMT3, MLXIP, DCAF12, EOLA2, ESYT3, SLC9A5, ABCC6, JMJD1C, RGL4, DGKE, SOX18, COMMD7, BDKRB2, NUPR1, LRP2BP, HABP4, BHLHE40, ZNF468, ENDOV, TCERG1, CHRNB1, LDAF1, IDH2, ZNF284, CALD1, PDE2A, OR2B6, NPR3, USP11, GLCE, CD160, KCNAB3, CRYBB3, SLX4, LMBRD2, NT5DC3, CDKN2A, COX7A2L, CSF1, IL6R, ENTPD2, LMO4, NPIPB5, F2R, H4C16, GXYLT1, LHX5, PKN2, NIPAL1, DLX4, NIN, PNPLA6, COMMD10, UCN2, UBALD2, FAM43A, FSAF1, JSRP1, VEGFB, LENG8, PCDHB2, CHCHD1, YPEL5, LCAT, ELOVL6, NKTR, LRRC75A, IKBKG, GIPR, COL7A1, ISOC1, ARHGAP11B, SP110, H2AC6, DNER, ESF1, PRR15, NAV2, DDX39B, FBXO27, PCDHB13, PSAT1, FBXO33, NLGN2, CLTCL1, C11orf16, PEX11B, ATP5F1E, PRRC2C, DDTL, NOS1AP, ALPL, CDK2AP2, PSD, THSD4, CTSF, LIMA1, MOB3B, TUBA1A, MAGEA3, LRRN4CL, STARD9, DDIT4, HK1, UNC5B, TRIM56, COL13A1, BAIAP2L2, NHLH1, TNFRSF25, CSPP1, MYADM, MFSD2A, ZFP82, ARHGAP31, WARS1, RNPEPL1, CENPF, CCND2, HOXD9, IL11, SCN3B, WDR25, VAMP7, SLC22A23, HERC5, GRB10, TPGS2, PLCD3, GRK7, HIBADH, ALG6, TJP3, FASTKD1, CEND1, CFP, ARF6, LETM1, CPA2, SCN9A, MROH8, AMY2B, MRPS24, LUC7L3, GOLGA8B, COMMD8, EIF4EBP1, LRIG3, PLSCR4, RAB33B, VAMP3, PPARGC1B, YRDC, SLC15A2, THSD1, CIP2A, ATP8B1, HYPK, MAOB, ANKLE1, GINS2, MESP1, TMEM63C, DLK2, DIO2, SLC6A9, CCAR1, DAND5, LPAR4, SYCP2, SEMA5A, PALMD, GPT2, CHAC1, EIF1B, ITGB1BP2, MEF2C, CNKSR3, H4C3, DDHD1, SPNS2, CYP2D6, AXL, G0S2, SNCA, IGFBP1, PCSK9, ZNF638, CPM, POU2F2, MYLK, UNK, STX11, GNPTAB, DRC2, RAB40AL, TG, COPS8, SRRM2, MB, ADM2, ANKRD33B, DHRS3, GUK1, ADAMTS15, CCDC200, CTNNBIP1, PAGR1, ASIC3, LPAR6, TGFBR3, PCDHB8, SLC38A7, ZNF706, FAABTP, FBXO6, MAL2, SGO2, PINLYP, PKDCC, ISCA1, GOLPH3, CLDND2, ANK2, TENM3, MBOAT1, DCUN1D5, CENPA, SLC17A9, LRRC37A3, LYPD6, CDC26, EVI2A, ELFN2, IFIT2, PIGBOS1, ARL15, MUC2, SPINK6, ACP1, RBBP6, HNRNPA0, NOTCH1, DCK, PRPF38B, OXTR, SMARCC1, POFUT4, VPS13C, MTDH, ATP7A, PPP1R3C, KYNU, HPS3, PTPRE, UACA, ADAMTS6, CDH5, CEBPA, RNF31, CASP3, NME9, TTC14, ZNF541, ATRX, CFAP210, ANKRD36C, PNISR, CD14, CCDC9B, PCGF5, C4orf50, CLDN15, PYURF, CA9, ZNF92, CEP350, TIMM9, SELENOH, TMIE, MAPK13, EFCAB13, DENND4C, KIAA1217, OGFOD2, NEXN, SMTN, THAP10, RASL10B, H4C14, DNALI1, CRYGS, MTHFD2, CLDN7, LZTS3, CPLANE1, CXCL1, PRR11, USP18, CCDC191, HVCN1, SIX2, CACNA1D, KCNB1, PCF11, BDH2, ERFE, RORB, CD70, GPRC5D, HCRTR1, RHOU, MLPH, S100A16, NID1, WDR27, NLRP1, CCNG1, DNAJC25, RAB28, MFSD2B, TMEM190, MAIP1, CAPN12, ITGB7, GLA, CA5A, BARX2, SYP, AUH, NPIPA8, FAM184B, IGFN1, MYO10, PEX11G, IL2RG, TESC, TSC22D3, RAPGEF1, DCAF4L1, LRATD2, WNT9A, RPP21, HSPG2, CCDC18, TAF9, ABCC10, LRP3, BCL3, CPEB1, PCNX4, PSPH, CCDC80, TGFB2, MYH10, KITLG, DLX3, EFNB2, ST6GALNAC2, ATRAID, LTBP2, P2RX6, SPRY1, CCDC180, SMPD3, DUSP23, TOM1, PITX1, KMT2A, PDS5B, NBDY, LYG1, PGLS, ERN2, LASP1NB, KIF21B, SPOCK1, GABBR1, PPIA, HMGB2, PCDH7, SLC5A3, KCNRG, SAC3D1, KNL1, NME2, CLMP, ZBTB43, HMGA2, ANKS1B, CDK5RAP3, SPINK5, GTPBP2, COXFA4L2, SEC61B, FAM234B, H4C9, HOXB6, DERA, HOXC8, ABCG1, PEAK3, ECM2, TSHZ2, CCDC28A, COL9A3, RNF4, KLRG1, LRRN3, FGFR1, ASF1B, WASF1, ENOX1, KLHDC9, GPX4, RRBP1, PIK3IP1, TRPV4, SIX5, SEC62, SON, DUSP9, ALOX5AP, SPINK13, DNHD1, TRIM17, C2orf42, TRIM72, NPHS1, MAGEA11, PRICKLE1, DZIP3, CCDC152, CRY1, MUC5AC, HEY1, SRRM1, NPY4R, ZNF292, THOC2, KIF5B, HMMR, SLC13A3, MASP1, FRMD3, FAM133B, P2RX7, DSEL, NCAM1, HIGD2A, QNG1, CMTM6, SYT2, LARP6, JUNB, FIGN, SHISAL1, CPT1A, MECOM, NRL, AOX1, SDSL, THAP11, SERPINE2, SLC20A1, TLE4, ELK1, RNF11, ATP8A2, FAM86B1, IRS1, GRIK2, SOCS2, SCUBE3, CD274, MCIDAS, GINS1, PLAAT4, HLA-DOB, C2CD2, GNAI1, GCHFR, AKR7L, ZNF709, ATP2B1, NABP1, ADM5, TNFSF9, GCNT3, SLC12A1, PDE1A, TSEN15, ZNF585A, MSRB3, ABCA5, CSRP2, ARHGAP25, RCN2, ACOT1, UBASH3B, TUT7, SERINC4, ISG15, H2BC11, POFUT2, MT-ATP8, SCOC, NPIPB12, NPIPB11, GNRH1, MT-ND6, OASL, CD24, SLC4A7, ISG20, RSPH4A, UTP20, BRCA2, VGLL3, APOBEC2, C1orf122, INSL4, CLPB, FBLN7, KLHDC7B, DRP2, ITPKA, C2orf92, KCTD15, ADRA2C, IGSF10, CTDSP2, ZNF821, SNX3, TEX30, LGSN, SLC44A2, ACADS, LRRC39, PNPLA3, GPR87, GPR135, MT1F, ESPN, TIAM1, DIAPH3, MAP1LC3A, ENOPH1, FAM167A, ALOX12, COL4A1, HNF4G, PLSCR1, MICAL1, ATP5PF, ACTN4, HSP90AA1, ISL2, MEX3D, GLTPD2, SEMA6B, GABRE, FOXC2, RAB17, SRP9, CTH, IFFO2, ASNS, SLCO1C1, NPIPA5, MRPL50, CACNB2, GJB2, AP3S1, HSPA1B, H2AC25, TBC1D3L, COL4A2, MATR3, CILK1, TNFRSF10A, NUP35, ZNF547, RORC, NRARP, LMO3, SLC5A5, EVA1A, FGF18, CACNA1E, HIVEP3, PHGDH, RNFT2, SHMT2, EDN2, OAS2, SLC6A14, HSPB7, RNF224, UFL1, NECAB2, NBPF1, ERRFI1, SLC35F3, GPD1, TMEM151A, B4GALNT1, CCNB1IP1, MMP24OS, TAS2R4, SV2B, SLC12A2, ACSF2, PPIG, FBN2, LIFR, MGST1, ZNF627, CPS1, TRNP1, CLIP1, RFK, RCOR2, MLANA, RBM26, IRAK2, ULBP1, KIF14, GSDMB, L3MBTL1, ARMCX6, CEBPG, WFS1, ZNF488, MTX2, IRF2BPL, SDHAF3, RPL30, TM9SF1, KIAA1614, CEBPB, IFNE, PFKFB4, POPDC3, PAG1, ALOX5, NFATC1, CYP17A1, BAZ1A, HEBP1, VMAC, ICAM5, RTN4R, PALD1, LAMC2, SLC35B4, CPNE7, NFKBID, CDK5RAP1, MAP2, BTF3L4, SGPP2, KRTCAP2, PCK2, EGFL8, ASAH2B, SPG7, DGKI, SEMA3D, KCNJ10, JAG1, EIF4A1, SYT1, SNAPC1, SCD5, TMEM131L, ADAM19, NECTIN3, C1QTNF1, GSTA4, CA12, SLCO1B3, ZNF546, ROR1, MID1IP1, TOMM5, ZNF660, GOLGA8A, GABARAPL1, CHMP4A, FILIP1L, ZFP64, AGO3, RASEF, TTLL11, SEMA7A, ETHE1, ARMCX5, APC, MMP28, SLC71A1, COL18A1, LUZP1, COL12A1, HTRA1, FOLR1, NPIPB3, FAAH2, ANLN, RPLP0, CRTC3, MPLKIP, RBM25, NFIL3, CATSPER2, COA3, PSG4, HKDC1, ZNF319, PTPRF, FAM124A, NCLN, ZNF432, F2RL2, SPATA13, ANAPC10, GNB3, AARSD1, CALHM5, SLC16A7, CHD1, ZNF431, HES6, EDEM3, CARHSP1, HINT3, EPPK1, MPP7, CREG1, VAX2, CPAP, ADGRG3, HBEGF, LIF, XBP1, SLC39A6, DIRAS1, PPP2R2B, GCH1, NAT10, RAB32, FLVCR2, PALM, PLK2, NUCB2, SLC25A16, RASGEF1B, SYNM, BTBD3, LRP2, SLC52A3, GAS2L3, OLR1, PZP, GLIS2, FNBP1, PIF1, PAPPA, TMTC3, SIVA1, TUBGCP6, PTHLH, JDP2, MAP7D3, MPZL3, CCDC122, RPL36A, H2AZ2, RASD2, MAST4, ZNF23, ARRDC3, ZNF549, GRIN3B, MPP3, ASAP1, LTC4S, ZNF814, KCNJ2, CLN8, PLAC8L1, YJEFN3, TRAF5, F10, CCDC62, QRICH2, PYCR1, DYNC1LI2, RAVER1, BBC3, PHACTR1, CEP295, RARB, RHEBL1, KCNJ14, LRRC37A, S100A14, TFRC, LCN2, PAQR7, TRIB3, CACNG8, MUC19, KCTD19, FAM186A, APBB1, TCEA3, FAM227A, PCDH12, INHBA, MKI67, EVPL, GIGYF2, MAFA, C2orf76, EXO1, CDH18, GEN1, H2BC12, ANKRD36B, CCN1, CIBAR1, CACNA2D1, PAQR6, PROCR, PCDHB14, MUC12, PCNT, TSC22D1
